Paper: PMC10133453
Source: Rummagene, which extracts columns of genes from supplementary tables. Genes are given as human symbols even where the study used another organism, and not in the table's order.

Column: gatesopenres-7-16010.nxml--Gene_ID
Caption: GBP5GBP6C1QBFCGR1ABATF2GBP2ANKRD22DUSP3FCGR1BGBP1PRDM1SCARF1SEPT4SERPING1ALDH1A1CYB561DHRS9FCGR1CGAS6IFITM3LHFPL2SMARCD3STAT1VAMP5ACTA2BLKC20ORF103 (LAMP5)CD74CREB5DEFA1ETV7FER1L3 (MYOF)ID3KREMEN1LOC389386OSBPL10POLBTAP1TMCC1TRAFD1
Genes (35): BATF2, GBP1, OSBPL10, CD74, BLK, ANKRD22, TAP1, SEPTIN4, IFITM3, TRAFD1, PRDM1, GBP6, GBP5, SMARCD3, KREMEN1, ALDH1A1, STAT1, DHRS9, C1QB, GBP2, ID3, LHFPL2, GAS6, ETV7, TMCC1, VAMP5, DUSP3, CREB5, CYB561, FCGR1A, SERPING1, DEFA1, POLB, SCARF1, ACTA2
